Gene lists read by software from the paper's tables and supplementary files (Rummagene). Names were converted to human gene symbols, whatever the organism studied; row order is not kept.

Genes (5): F3, ATP5PF, F7, F5, F2
Column: sensors-21-07587.nxml--Feature_Set
Caption: kernel (KNN-W). The performance of these classifiers on different feature sets is demonstrated in **Table 3**  Performance evaluation of different feature sets combination with several classifiersSVM-QF1F2F3F4F5F6F7

Paper: PMC8617882
